Paper: PMC11188533 (part 2 of 4)
Source: Rummagene, which extracts columns of genes from supplementary tables. Genes are given as human symbols even where the study used another organism, and not in the table's order.

Column: 12993_2024_240_MOESM2_ESM.xlsx-Figure_3A_VolcanoPlots-Unnamed_90; 12993_2024_240_MOESM2_ESM.xlsx-Supp_Figure_8A-Unnamed_106
Genes (67): RREB1, MERTK, LY86, UNC93B1, GPR34, C1QA, MT-CO3, MT-CO2, ITGB5, FYB1, LYN, APBB1IP, CYTH4, P2RY12, RUNX1, ADAP2, CTSS, SERINC3, PAG1, SPARC, EPB41L2, CCR5, C1QC, LAIR1, LRMDA, CDH23, ZFHX3, VSIR, CX3CR1, MT-ND2, WASF2, TREM2, TGFBR1, IVNS1ABP, MT-ATP6, CFH, CAPS, SELPLG, MT-CO1, CD81, C1QB, CST3, SRGAP2, DOCK8, LGMN, FCER1G, ARHGAP45, ITM2B, LPCAT2, SLCO2B1, ITGAM, ANKRD44, LAPTM5, TMCC3, INPP5D, AGMO, CCND3, HEXB, MT-ND4, ADGRE1, PTGDS, TMSB4X, PTPRC, RRBP1, MT-ND1, CSF1R, CTSD

Column: 12993_2024_240_MOESM2_ESM.xlsx-Figure_3A_VolcanoPlots-Unnamed_98; 12993_2024_240_MOESM2_ESM.xlsx-Supp_Figure_8B-Unnamed_50
Genes (73): HAPLN2, TUBB2A, ADIPOR2, SCD5, CLDN11, APOD, CNP, PTMA, HSPA8, ACTG1, CFL1, CHCHD2, CRYAB, PLP1, GPX4, PPIA, SERINC1, CALM2, CHCHD10, ATP5F1B, CAPS, FTH1, MAL, COX6C, ENPP2, GAPDH, TMSB4X, YWHAH, PEBP1, CCK, GPR37, PENK, EIF1, STMN1, COX5B, MAG, NR1I4, PGAM1, TMSB10, PPP3R1, MIF, ASPA, EIF4A2, GATM, SEC14L5, UCHL1, UBB, MAP1LC3A, GSN, HSP90AA1, TUBA4A, PKM, SLC25A4, NPY, KCTD13, ACTB, TUBB, DYNLL1, NME1, NCDN, COXFA4, STMN4, CD9, CALM1, PCP4, EEF1A2, HSP90AB1, MOG, UBC, NRGN, FKBP1A, RPLP2, ALDOA

Column: 12993_2024_240_MOESM2_ESM.xlsx-Figure_3A_VolcanoPlots-Unnamed_106; 12993_2024_240_MOESM2_ESM.xlsx-Supp_Figure_8B-Unnamed_58
Genes (230): STXBP5L, RFX3, TANC2, GRM1, ENTREP2, UNC13C, PTPRO, THRB, FGF14, NELL1, ASTN2, KCTD16, NEGR1, KCNIP4, LUZP2, RBMS3, MATK, CDH18, GUCY1A2, HS3ST4, PIP5K1B, KCNMA1, MAP2, PTPRG, NOL4, PDE10A, RIMS2, TMEM108, CACNA1C, TENM4, NRG3, NEBL, KIAA1217, GRIP1, KHDRBS2, COL25A1, GRID1, CCSER1, KIRREL3, DAB1, RGS6, OPCML, NRXN3, UBE3A, FRMPD4, ATP8A2, RORA, SORBS2, HTR2C, HECW1, CACNA2D1, ATXN1, CAMK2D, UNC5D, HCN1, FCHSD2, KALRN, HIVEP2, DOK6, PRKG1, AFF2, SNTG1, PCDH7, TENM1, CDH13, USP29, CELF2, LRRC4C, AGBL4, MYT1L, ADGRL3, ALCAM, INPP4B, TAFA2, CCDC30, TENM2, GABRB3, CSMD2, LRFN5, MAPK10, TMEM130, EML6, FRMD4A, RBFOX1, MACF1, GRIN2A, SLC24A3, PTPRN2, ADGRB3, RYR3, PTPRT, RALYL, PDZD4, UNC79, ASTN1, CDH8, DSCAM, DYNC1I1, CLSTN2, FARP1, PTPRZ1, GABRG3, PDE4D, CDH4, CNTN4, RGS7, GRM8, SGIP1, ASIC2, GRIK2, NTNG1, TENM3, ATRNL1, RTL4, NALF1, XKR4, DPP10, CACNB2, EPHA6, LRRTM4, PLCB1, ROBO2, P2RY14, CNTN3, CACNA1A, MGAT4C, DLGAP2, KLF12, GRM5, GPR158, FGF12, KCND2, DPYD, CSMD1, GRIA4, GRIA3, CNTN6, NTM, CCDC85A, FMN2, GABRB2, MACROD2, PPM1E, LHFPL3, NRG1, GRIN2B, CTNND2, GRIA1, SGCZ, ERC2, FAM135B, WDR17, ADAM12, DLGAP1, CNTNAP2, SGCD, CACNA1E, BAIAP3, SLC35F1, DPP6, CADM1, TRPC5, SLC35F4, IL1RAPL1, ZEB1, KCNJ3, NAV3, DMD, UNC80, LINGO2, ADARB2, PPP2R2B, GRM7, BRINP3, KCNB2, KSR2, NRXN1, SAMD12, PPFIA2, RYR2, CSMD3, NLGN1, NAV2, CNTN5, CFAP54, HDAC9, TRPM3, LRRC7, MMP16, SHANK1, CEP112, CACNA1D, DCC, SYT16, TJP1, FSTL5, GALNTL6, GHR, CADPS2, GALNT13, ACP1, PLXNA4, DIP2C, NKAIN3, FAT3, RIMS1, TNR, BRINP1, FNBP1L, PDZRN4, CAPS, SLIT3, TAFA1, ROBO1, PCDH15, NXPH1, DGKB, TRERF1, XYLT1, CHRM3, HS6ST3, GABRB1, KCNQ5, LSAMP, JAZF1, AHI1, NTRK3, EPHA5, LARGE1, KCNH7

Column: 12993_2024_240_MOESM2_ESM.xlsx-Figure_3A_VolcanoPlots-Unnamed_114; 12993_2024_240_MOESM2_ESM.xlsx-Supp_Figure_8B-Unnamed_98
Genes (73): ELOB, PIP4K2A, COXFA4, VSIR, TMSB10, SMAP2, MYL6, HSP90AA1, CX3CR1, DOCK2, ALDOA, P3H2, FYB1, PEBP1, CTSS, EEF1A2, TPT1, OLFM1, NDRG4, ACTG1, MIF, NPTXR, ATP6V1E1, UBB, PPIA, CALM3, HEXB, GAPDH, CCND3, CAPS, STMN1, UCHL1, AGMO, COX6B1, HSPA8, MERTK, TUBB, SNCB, P2RY12, UQCR11, TGFBR1, RAB3A, TUBA4A, CALM1, NRGN, SLC17A7, SUB1, PPP3R1, CALM2, FLI1, NME1, LAPTM5, ITGB5, IKZF1, TMSB4X, TUBA1A, PGAM1, CCK, PENK, PCP4, CCR5, CSF1R, NDUFA11, GPR34, APBB1IP, PTMS, PKM, MDH1, DOCK8, DYNLL1, RPS28, SELPLG, HSP90AB1

Column: 12993_2024_240_MOESM2_ESM.xlsx-Figure_3A_VolcanoPlots-Unnamed_122; 12993_2024_240_MOESM2_ESM.xlsx-Supp_Figure_8B-Unnamed_106
Genes (331): EML5, ASIC2, GABRB2, GABRB1, AHI1, CDC42BPA, WNK2, EPB41L1, PAK3, DCLK1, UPP2, CDH8, ATRNL1, TENM4, UNC80, SGCD, SORBS2, GRID1, TAFA1, SETBP1, LRP1B, HS6ST3, TNIK, B3GALT1, CHRM3, WDR17, DLGAP1, KCNJ3, PTPRG, SLCO3A1, CEP112, HECW2, FSTL5, GRIA4, PDZRN4, LUZP2, UNC5D, RYR3, KSR2, LRRTM4, CTNND2, NRG2, PEX5L, DIP2C, GUCY1A2, ANK2, LDB2, GRIN1, ERBB4, FAM135B, HCN1, CDK14, GRIN3A, DMD, GRM5, KCND3, GALNTL6, KLF12, DGKB, SGIP1, LINGO2, DSCAM, NBEA, MGAT4C, ANK3, GABRG3, TENM1, CTTNBP2, ARPP21, TMEFF2, PPP2R2B, GRIN2B, KCNJ6, CDH13, NAALADL2, GRIA1, PDE4DIP, RTL4, USP29, CACNA1E, CDH2, CDH10, UNC79, DLGAP2, NTRK3, RGS6, DPP6, STRBP, BRINP1, GRIA2, AGBL4, TJP1, DGKI, KHDRBS2, PLCB1, KCNH7, CNTN5, NRCAM, MMP16, NR2F2, TMEM108, CIT, GPC6, ERC2, TSHZ2, NTNG1, DYNC1I1, CFAP54, ENAH, DAB1, BICD1, KCNQ3, FRMD5, ME3, NTM, KIF26B, EPHA6, LRRC7, OSBPL6, ADAM12, KCNB2, UBE2E2, MICAL3, DOK6, MYT1L, TNR, PDE4B, PCDH9, GALNT13, SLC35F4, NELL1, GRM7, RASGRF1, RALYL, MACROD2, GRIA3, SYBU, NRXN1, SAMD12, MAPK10, NRXN3, GRIK1, THRB, SRGAP3, NTRK2, GRM1, CNTN1, RBFOX2, COL25A1, RBMS3, SLC24A2, AFDN, CADM2, CTNNA2, PTPRZ1, TNRC6C, ROBO1, EHBP1, OPCML, PLEKHA5, DLG1, ACACA, CTNNA3, FNBP1L, PCDH15, SCG2, BRINP3, TENM3, ADARB2, NWD2, PCDH7, NRG1, GABRB3, TRPM3, CACNA2D1, TRERF1, PTPRK, AFF2, FGF12, DSCAML1, TMEM132B, GRIK2, CNTN6, LUC7L3, CSMD1, SRRM3, ANKFN1, CAPS, FRMPD4, RGS7, NCAM1, RIT2, GHR, MLLT3, NEBL, NPAS3, ENTREP2, SORBS1, KCND2, PAM, SNTG1, DTNB, SLIT3, PRICKLE2, FMN2, TAFA2, EPHA5, NEGR1, ALCAM, CCSER1, SOBP, SYT16, NYAP2, LRRTM3, IL1RAPL1, NRG3, GPR158, OTUD7A, REV3L, RBFOX1, RIMS2, PTCHD4, LSAMP, CCDC148, EML6, CSMD2, LRRC4C, CNTNAP2, KCNIP4, SLC8A3, RORA, NLGN1, PRKG1, CNTN4, CNTN3, NOL4, SORCS1, UBE3A, SYNE1, LIMCH1, PPFIA2, DNM3, GALNT17, NKAIN2, UNC13C, RYR2, CADPS2, SGCZ, NALF1, NCAM2, PCDH11X, SLC35F1, PDE10A, TMEM178B, MDGA2, ZFPM2, HTR2C, PAK5, HS3ST4, ADGRL3, FARP1, PDE4D, RIMS1, MAPT, CCDC85A, KALRN, NDST4, DLG2, LRFN5, DPYD, PPM1E, HIVEP2, PTPRT, GRIN2A, UNC5C, PHACTR1, KIAA1217, FGF14, PRR16, AFF3, CPEB3, GABRA2, STXBP5L, PIP5K1B, EDIL3, GRIP1, NKAIN3, PTPRN2, KIRREL3, NXPH1, GRAMD1B, ADGRB3, AUTS2, ASTN2, LHFPL3, BAIAP3, CDH18, CPNE4, PRICKLE1, MAGI2, MAP2, HAP1, TENM2, GRM8, DCC, DPP10, DOCK3, CELF4, KCTD16, SORCS3, ANKS1B, SCHIP1, SEMA6D, SLC24A5, ENOX1, GRID2, PTPRD, KDM5C, GPHN, KCNQ5, MAGI3, HECW1, XYLT1, AKAP6, IL1RAPL2, NALCN, XKR4, CACNA1C, CSRNP3, PDZD4, CADPS

Column: 12993_2024_240_MOESM2_ESM.xlsx-Supp_Figure_7A-Unnamed_2
Genes (62): PCP4, CALM3, PTMS, HSP90AA1, EEF1A2, DYNLL1, PPIA, TUBA1B, STMN1, ATP5F1D, ELOB, CALM2, UQCR10, RPL27, DYNLL2, ACTB, HSPA8, COX8A, RPL36, COX6C, ATP5MC1, ATP5F1B, PGAM1, CALM1, UBB, COX7C, PRKCB, CFL1, SLC25A4, NRGN, PENK, RPL23, RPL37A, PEBP1, EIF1, RPLP2, ALDOA, CHCHD10, RPS29, YWHAH, CHCHD2, TUBA4A, GAPDH, FTH1, TUBB, ACTG1, PKM, ATP5MK, RPL37, COXFA4, TUBA1A, CAPS, TUBB2A, RPLP1, UCHL1, ATP5PD, RPL38, TMSB4X, SUB1, HSP90AB1, CCK, RPL19

Column: 12993_2024_240_MOESM2_ESM.xlsx-Supp_Figure_7A-Unnamed_10
Genes (170): NRG3, PTPRK, GRIA3, GRIN2B, INPP4B, NTRK3, CDH4, MCTP1, GABRB2, TAFA1, GRIK1, PPFIA2, KCND3, FRMPD4, NKAIN2, LDLRAD4, HECW1, LMO3, GRIN1, EPHA6, TMEM178B, RIMS1, MYT1L, DIP2C, DLGAP2, USP29, NTNG1, NBEA, ZMAT4, DPYD, CADPS, HS3ST4, LRRC7, KCNB2, MGAT4C, UNC5D, DGKI, PTPRD, FGF12, GABRB3, RYR3, CACNA1C, GRIA4, KCTD16, DLG2, SLIT3, KCNIP4, AFF3, CSMD1, CNTN4, UBE3A, CACNA2D1, ENOX1, SLC8A1, EML6, ADAM12, RALYL, UNC80, SGCZ, FSTL4, RASAL2, GRIN2A, KSR2, RBFOX1, BRINP1, DPP6, LARGE1, SYT16, CAPS, SGCD, KCND2, PRKG1, LRFN5, ANK3, NRG1, SNTG1, COL25A1, KCNJ3, PEX5L, DSCAML1, PACS1, STXBP5L, TIAM1, SAMD12, CSMD2, SORBS2, NWD2, CDH18, DYNC1I1, HCN1, GALNTL6, PPM1E, CCSER1, ENTREP2, UNC5C, TENM4, CACNA1E, CHRM3, DOCK3, NRXN3, HS6ST3, SCHIP1, CACNB2, TMEM132B, DAB1, TENM2, KHDRBS2, GRM1, CACNA1A, CNTNAP2, PDZRN4, CTTNBP2, PTPRN2, OPCML, CFAP54, AK5, DGKG, CDH12, ERC2, ERBB4, CSMD3, ANKS1B, OXR1, NALCN, MACROD2, GRIA1, ARPP21, PHACTR1, XKR4, RAPGEF4, LRRTM4, MYO16, NAV2, GRM7, TMEM132D, NAV3, TAFA2, DSCAM, RTL4, DCC, NALF1, UNC79, KCNQ5, KCNMA1, PRICKLE1, ATRNL1, TMEM108, CNTN5, FAM135B, TMEFF2, ROBO1, ROBO2, RYR2, CAMK2D, BRINP3, GRM5, ZDHHC14, PCDH15, LINGO2, EDIL3, DACH1, OTUD7A, SLC24A2, GPR158, KCNH7, HECW2, ME3, IL1RAPL1, NKAIN3, ADCY8

Column: 12993_2024_240_MOESM2_ESM.xlsx-Supp_Figure_7A-Unnamed_18
Genes (21): GRID2, CKB, EPHB1, PDE7B, RPL19, ALDOA, GPR88, PGAM1, MYL6, CCK, CAPS, HPCA, PENK, PCP4, COX4I1, TMSB4X, NCDN, CALM1, UBB, FTH1, ACTB

Column: 12993_2024_240_MOESM2_ESM.xlsx-Supp_Figure_7A-Unnamed_26
Genes (16): KCNMA1, CHRM3, DLGAP1, TOX3, EML6, NWD2, KCNJ3, CAPS, RIMS1, GRM1, CSMD1, LINGO2, ADAM12, PPM1E, NRG3, DAB1

Column: 12993_2024_240_MOESM2_ESM.xlsx-Supp_Figure_7A-Unnamed_50
Genes (177): LRATD1, LEF1, CYYR1, FAS, IER3, RPL35A, RPS19, DIPK2B, BCAM, FLT1, PARP14, NOSTRIN, HMCN1, EFHC2, PDGFD, SLC22A8, ITM2A, CDH5, SWAP70, EPHB4, ARHGEF5, ID1, ARL5C, PON3, GRHL3, RELL1, BCL3, NMI, ST3GAL6, AMOTL2, FCGRT, ZIC3, LAMB2, TIE1, A4GALT, EPAS1, GAB1, PLEKHG1, RASSF9, ENG, LRRC75B, MIMS2, SMAGP, GGTA1, SH3RF2, CALCRL, HSPA12B, OSMR, TM6SF1, CCM2L, TTR, MXRA7, MERTK, GNA15, SAMD9L, NDUFB4, LY6S, TSHZ2, FLVCR2, PRSS23, HERC6, SHE, FZD6, MAFB, PROSER2, SLC10A4, COBLL1, PARP10, ATP10A, THSD1, MDFIC, CAPS, CASP1, ETS1, ELOVL7, MMP28, LSR, CD38, RBPMS, PROM1, CYP39A1, CD34, ADGRL4, HPD, LDHD, MYD88, SLC19A3, HMGCS2, GIMAP6, CAVIN1, CLIC4, FMO1, ESAM, MCC, TINAGL1, SGMS2, FGD5, ADGRE5, PECAM1, HES1, MECOM, PTPRB, AFAP1L1, IFIH1, CD93, ITGA1, CLEC2D, PEAR1, EDN1, TCF7L1, CDK6, ARAP3, LRRC72, SEMA7A, SHPK, TMEM119, EVA1B, PAQR5, NEUROD6, DUSP6, DPP4, FAM181B, POLR1E, PCP4, ARHGEF15, KDR, AFAP1L2, PYGL, RAD21, SLCO1C1, ZFP36L1, SLC10A3, GNG11, ITIH5, BCL6B, PTPRM, PNOC, ANGPTL8, GBP5, ARHGAP31, CLDN5, CCDC163, IFITM3, DENND2C, HLX, RAP2C, SEMA3C, PLTP, SVIL, SRGN, LRRC18, IGFBP7, TXNIP, KCNA5, PLCB4, LRRK1, CASP7, SLC38A5, TNNT1, VWA1, ATP5MC3, ERG, SH3TC2, IL1R1, RNF125, EBF1, LY75, BMX, LATS2, HTR2A, CNN2, MTUS1, TNS2, CLIC5, SLC12A4, IRF7, CLEC1A

Column: 12993_2024_240_MOESM2_ESM.xlsx-Supp_Figure_7A-Unnamed_82
Genes (78): GPR88, PDE1B, RCAN2, ALDOA, NDRG4, TOMM70, BCL11A, SLIT2, ADORA2A, ELMOD1, KCNQ5, KCNC2, SV2C, GNAL, CACNA2D3, CKB, CACNA2D2, ARHGAP10, NECAB1, INF2, HTR1F, PKM, ESRRG, SYNPR, PDE1C, SYNDIG1, TMSB4X, RARB, DRD2, STOX2, OTOF, ADCY5, MEIS1, RGS9, HPCA, SH3RF2, GNG7, PTPRM, PDE7B, CALCRL, PARD3, CAPS, SEMA3E, GUCY1A1, EPHB1, PRKD1, FLRT2, KANK3, SLC24A2, EFNA5, PLCXD3, PENK, EPHA4, LRRK2, SLC4A4, FOXP1, TRPS1, STK32A, ZFHX3, COX6C, GPRIN3, PRKCB, GRM3, KCNAB1, NETO1, GABRD, WFS1, MEIS2, HTR4, ADK, PCP4, SLC35F3, RGS20, CAMK4, CNTN6, ITPR1, PDZD2, SLC2A13

Column: 12993_2024_240_MOESM2_ESM.xlsx-Supp_Figure_7A-Unnamed_90
Genes (63): ANKFN1, ADARB2, ADCY8, ARL5B, SEMA6A, TIPARP, PDZRN4, PPM1E, OXR1, NRP2, NRG3, ZFPM2, PEX5L, SIDT1, SPAG16, NPAS3, RGS6, TMEM108, SOBP, KCNJ6, LUZP2, CAPS, TRPC5, KCNK10, LINGO2, CAMK2D, CEP112, NRN1, TAFA2, PCSK1, CDH12, FMNL2, SLC35F4, ZDBF2, SLC8A1, TAFA1, NWD2, RESP18, TOX3, ADAM12, TTC28, ZMAT4, BDNF, DSCAM, TCF4, RTL4, CADPS2, ASTN2, KHDRBS2, DPYD, FARP1, NTNG1, CDH10, PTPRK, DGKG, THRB, DNER, DAB1, NR4A3, BTG2, FOS, NFIB, PCDH15

Column: 12993_2024_240_MOESM2_ESM.xlsx-Supp_Figure_7A-Unnamed_98
Genes (167): GPR88, ACTG1, TPT1, NDRG4, EEF1A2, COX6B1, DYNLL2, RPS20, RPL37, TSHZ1, UBB, KCND2, PPP3R1, SDK2, TUBA4A, RPL32, PLP1, RPL38, ATP5MC1, PLCL1, MDH1, LRRC4C, PGM2L1, RPL19, RPS21, ATP5PB, PPP2R1A, RAB3A, ATP5MC3, AP2M1, TUBA1A, HSP90AA1, CALM1, PRKCB, PRDX2, RPS27, ACTB, CALM2, NDUFS5, ELOB, COX5B, PKM, DNM1, SNCA, RPL18A, BASP1, MIF, CAMK2N1, RPS11, FAU, PGAM1, YWHAB, HSP90AB1, COX8A, BEX2, RPL3, PEBP1, PBX3, UQCR11, LDHB, KIF1A, COX7C, LYPD1, FXYD7, PTMS, PTMA, UBL5, RPL13, CHCHD10, ARPP19, RPL36, NDUFA7, ATP6V1E1, DYNLL1, ATP5F1E, RPL9, COX4I1, EEF1A1, CHCHD2, SELENOW, ATP5F1B, YWHAZ, RPL27A, TMSB10, RAPGEF5, FTH1, LDHA, MAP1LC3A, KCNAB1, PENK, TOMM70, CCDC85B, COXFA4, RPLP2, NCDN, COX6C, MEIS2, PCP4, RPL27, UNC13C, YWHAH, NDUFC1, STMN1, GNG3, TMSB4X, TAGLN3, DCHS2, RPLP1, RASGRP1, ERBB4, ZBTB20, RPL24, TUBA1B, ATP5ME, MYL6, ZWINT, UCHL1, NACA, CDH6, RPL14, SLC25A4, PPIA, CCK, ATP6V0C, RPSA, CKB, GAPDH, EPHB1, RPL35A, RPS29, RPS28, HSPA8, TUBB2A, ATP5MK, COX5A, RPS24, DPP6, PRKAR1A, GAS7, SUB1, MPPED2, ALK, VWC2L, MITF, RNF187, SNCB, FOXP2, NRGN, RPL39, VXN, ARF3, CFL1, ATP5PD, PSMB1, CALM3, TUBB4B, CAPS, EIF1, NFIX, RPL41, EID1, UBC, MRFAP1, UQCRQ, TUBB, RPL8, ALDOA

Column: 12993_2024_240_MOESM2_ESM.xlsx-Supp_Figure_7A-Unnamed_106
Genes (85): GABRB1, SLC8A3, CDH9, LIN28B, FGF12, ZNF423, CNTNAP2, TRPC5, TAFA2, KCNB2, ADCY8, IL1RAPL2, NRP2, ELAVL2, LIMCH1, PCDH11X, CHRM3, RTL4, LRFN5, EFNA5, CSMD1, FSTL5, CDH12, NRG1, ROBO2, GRIA3, PDZRN3, COL23A1, CDH18, CDH10, PTCHD1, FIGN, CAMK2D, SGCZ, IL1RAPL1, SPON1, SLC8A1, CAPS, EPHA10, PRLR, UNC5C, EYA4, CDK14, CHGB, DCC, PDZRN4, SCG2, GULP1, PCDH7, HTR2C, SDK1, CNTN6, THSD4, PTPRD, NLGN1, RBMS3, LRRTM4, CNTN4, THSD7A, RESP18, CPNE8, LMO3, TENM1, KIRREL3, EDIL3, TMEM132D, TMEM108, GLRA3, GARNL3, ADGRV1, CSMD2, CHSY3, NKAIN3, KCNMB2, NWD2, TOX3, SLC35F4, NPAS3, BRINP3, PPP2R2B, GRIK1, TAFA1, EPHA5, GRM1, ANO3

Column: 12993_2024_240_MOESM2_ESM.xlsx-Supp_Figure_7A-Unnamed_114
Genes (162): ANO3, SELENOW, RPL39, PDE11A, SLC35F3, HSP90AA1, RPL38, RYR3, GPC6, PLP1, COX6C, KCNAB1, NNAT, RAN, RPS29, UBB, ADORA2A, TUBB2A, JPH1, EEF1A2, MEIS1, ATP5F1B, CAMKV, SNCA, EPHB1, HLF, UCHL1, RTN4RL1, EPHA4, CACNA2D2, FABP5, NDUFA5, GPM6A, BEX2, EEF1A1, PCMTD1, YWHAB, NECTIN3, CYP26B1, FTH1, RPL27, COBL, CALM1, COX8A, TUBA1A, CTXN3, CCDC192, PTMS, SEMA3E, MGAT4C, TRPM3, ALDOA, RPL19, DBP, CALM3, PGAM1, GAPDH, FOXP1, BAIAP2, MBNL1, CAPS, RARB, GUCY1A1, HSP90AB1, PCDH10, COXFA4, HPCA, CSMD1, NECAB1, ATP2B1, ATP5MK, UBL5, SUB1, DYNLL1, PCP4, NCDN, RPL24, RPLP1, ROBO1, PCDH9, ELMOD1, PGK1, RGS9, BCL11B, NRG1, TENM2, FKBP1A, DRD1, PSMA4, EIF4A2, SLIT2, VXN, IDS, GNG7, CDH6, ARHGAP10, ITM2C, ROBO2, MEF2C, PPP1R1B, LMO4, UQCRB, PPP3R1, TMSB4X, KCNQ5, CAMK1D, ARPP19, CALM2, SCHIP1, DYNLL2, RPL18A, ACTB, POU6F2, ATP5MC1, GPR88, HSPA8, YWHAH, TOMM70, PPIA, CACNB2, MIF, SNU13, CALCRL, CNKSR2, APP, PRKCB, TUBA4A, RPL37, PKM, HTR1F, RPS21, RGS7BP, STMN1, NETO1, SYNPO2, COX7C, MEI4, ATP5F1E, PREX2, ITPR1, WASF1, RPS6KA5, PDE1C, ADCY5, RPL21, REX1BD, PDE7B, ADK, FBN2, WFS1, SHISA9, TMTC1, RPL3, ID4, MEIS2, SULF1, SV2C, PENK, ARF3, R3HDM4, CHL1, DIAPH2

Column: 12993_2024_240_MOESM2_ESM.xlsx-Supp_Figure_7A-Unnamed_122
Genes (68): TAFA1, NRXN3, BAIAP3, GRIK1, LRRTM4, OXR1, TSHZ2, CDH18, GABRB1, CAPS, AGBL4, LCORL, HDAC9, PEX5L, PHACTR2, ASTN2, ANKFN1, CDH4, PTPRG, MAML3, NRG3, ADAM12, NTNG1, ADCY2, NRP2, KCNIP1, PRICKLE1, TMEM108, KCNH7, GABRA3, DSCAM, OTUD7A, ERBB4, NPAS3, PITPNC1, CDH13, DYNC1I1, DAB1, CDH8, PCDH15, CDH10, FRMD3, USP29, ADARB2, NTM, UBE3A, RASGRF1, LINGO2, PTPRT, KCNJ6, SDK1, PLCB4, EML6, TAFA2, NXPH1, LUZP2, GRM1, CAMK2D, PCDH7, NAV2, THSD7B, PPM1E, CADPS, FRMD4A, RIMS1, FARP1, TMEFF2, CACNA1A

Column: 12993_2024_240_MOESM2_ESM.xlsx-Supp_Figure_7A-Unnamed_130
Genes (254): CLSTN3, EIF1, PLCB1, RARB, LEMD1, OPCML, FAT3, NPAS1, PPIB, RPL37A, TMTC2, ATP1A3, MIF, SYNGR1, CTSL, IGSF8, CAPS, MEIS2, TUBA4A, DYNLL2, SLC25A4, CHCHD10, CHCHD2, NDUFC1, RPLP1, CALY, BASP1, ATP5F1E, NOS1, DYNLL1, PCP4, STMN1, RALYL, RGS6, ELOB, TUBB2A, RESP18, RTN1, SST, MCTP1, TECR, CHODL, PSAP, CDC50A, PDIA3, RPS4X, NELL2, SERPINI1, HPCA, EDIL3, RPL35A, ITPR1, SLC32A1, CALM3, RPL28, FLRT2, ACTG1, CKB, ITM2B, ERP29, SUB1, TSPYL4, COXFA4, PTN, RAB3A, SPOCK2, C1QTNF4, SYNPR, SLC25A3, KIF1A, ADCY2, CST3, RPL23, REEP5, FTH1, EEF1A1, SYT4, ANO3, ATP5MK, SLC24A2, ATP6V0C, CD47, SFRP1, ATP2B1, FRRS1L, VGF, CPE, DYNC1H1, TMEM132A, ATP6V0E2, CFL1, GRIK4, KHDRBS3, RPLP2, APLP1, NRGN, YWHAH, FAIM2, COX4I1, THRA, CCK, HSP90B1, APLP2, TPT1, NRSN2, TMSB4X, RTN4, EYA4, UQCRQ, PTMA, RPL37, SEMA3E, GRINA, CACNA2D2, TMSB10, NENF, SYP, EIF4A2, FAU, ACTB, EPHA4, ADCY1, GPX4, NSG1, PKM, PRICKLE1, UCHL1, ARL6IP1, TACR1, CNR1, FXYD6, NDRG4, RELN, TRHDE, TUBA1A, BEX2, PPP3R1, CD81, SLIT2, CHGB, PTMS, RPL24, NME7, PGM2L1, PPIA, ATP2A2, SELENOW, MGAT4C, ATP6AP2, PGAM1, GABBR1, LRP1B, RPL32, PGRMC1, EEF1A2, NME1, SNCA, CHRM2, ATP6AP1, CPNE4, RBP4, NCDN, SLC4A4, CAMK2N1, HSP90AB1, COX8A, CALM1, ACHE, BSG, MEF2C, CALM2, SYT11, CHRM3, TUBB, GRIK1, SPARCL1, SLC22A17, RPL14, KLHL1, THSD7B, NNAT, ATP5PB, UBB, ATP5MC3, CDH13, GPR88, TUBA1B, SV2A, KIF5C, RPL41, FRMPD4, COX6B1, IDS, YWHAB, RAN, TSHZ3, NDUFA13, GAPDH, ATP5F1B, CTSD, HSPA8, HSP90AA1, STMN3, NPY, COX6C, KCNQ5, PENK, PRKCB, YWHAE, RPS29, APP, COX7C, PIGK, FKBP2, ATP5PD, NCALD, RPL38, SATB1, RNASEK, KCNIP4, CLSTN1, STMN4, GPM6A, DAD1, SCN2B, ALDOA, NDUFA5, GDE1, LYPD6, ATP5ME, ATP1B1, SERINC1, CDH9, LYPD6B, TAGLN3, CTSB, NDFIP1, RPS21, UQCR11, RPL8, RNF227, SCG2, SCD5, CALR, SPOCK1, VAMP2, LDB2, CORT, LRPAP1, PEBP1, CADM2, RPL27A, PBX1, NELL1

Column: 12993_2024_240_MOESM2_ESM.xlsx-Supp_Figure_7A-Unnamed_138
Genes (80): LARGE1, NR2F2, CAPS, PHF20L1, DLGAP1, CEP112, NWD2, TAFA2, NLGN1, TCF12, GRM5, ADGRL2, GRIA4, EPHA5, SNTG2, ALCAM, MAGI2, PCDH15, PDZRN4, B3GALT1, PEX5L, ADAM12, CDH12, CNTNAP3, NRCAM, CNTNAP4, TRAF3, SCAI, FRMD5, MAF, EPHA6, HTR2C, KCNH7, NFIB, VWC2, ATP2C1, RBFOX1, NRG3, ARID5B, IL1RAPL2, TAFA5, DGKG, THSD7A, NEGR1, NXPE4, WWOX, PDE3A, KIRREL3, RYR3, TMEM108, SGCD, NKAIN3, SCHIP1, DMD, TENM2, CNTN5, TAFA1, KANSL1L, TNR, GPC6, PDE4D, MACROD2, GRM7, DCC, PIP5K1B, CIT, SETBP1, SORCS1, LGI1, NAALADL2, ESRRG, GRIA1, TMEFF2, NRP2, WHRN, MOXD1, PDE9A, PCDH9, ZFPM2, KIAA1217

Column: 12993_2024_240_MOESM2_ESM.xlsx-Supp_Figure_7A-Unnamed_146
Genes (21): HLF, LZTS1, LONRF2, ENC1, DDN, UBE2Q1, SUMO3, CAPS, RRP1, ATP6V1C1, HP1BP3, TIAM2, NDUFC1, ARHGAP10, CBFA2T3, GDA, RPRML, GPR88, NSG1, SLIT2, POP5

Column: 12993_2024_240_MOESM2_ESM.xlsx-Supp_Figure_7A-Unnamed_162
Genes (20): SPARCL1, KCTD6, TOMM20, FAIM2, COX6C, CAPS, ITM2C, NPY, ATP2A2, CANX, HSP90B1, PSAP, PCP4, ID2, LAMP5, PSMB1, EEF1A2, THY1, CALM1, CLSTN1

Column: 12993_2024_240_MOESM2_ESM.xlsx-Supp_Figure_7A-Unnamed_178
Genes (17): GPC6, PRKCB, GALNTL6, NECAB1, TSHZ2, PRR16, LYPD1, FOXP1, CACNA2D3, SATB1, TOX, SERINC1, HSP90AA1, NTNG1, GABRG3, LDB2, CAPS

Column: 12993_2024_240_MOESM2_ESM.xlsx-Supp_Figure_7A-Unnamed_186
Genes (8): TAFA2, DACH1, UNC13C, CAPS, SLC24A2, PTPRO, NDST4, UNC5D

Column: 12993_2024_240_MOESM2_ESM.xlsx-Supp_Figure_7A-Unnamed_194
Genes (77): PEX5L, ADGRL2, KCTD16, ASAP2, FRMPD4, FOXP1, NECAB1, CTNNA3, CCK, NETO1, EPHA4, GRM3, HTR1F, SORL1, FAIM2, KCNAB1, KHDRBS2, KHDRBS3, GABRG3, RBFOX1, THRB, PLXDC2, LRRTM3, RORB, SATB1, GPC6, CDH6, SATB2, SCN7A, OLFM3, KIAA1217, CACNA2D3, SPOCK3, CPNE8, PRR16, ZEB2, KCNT2, CAPS, FHOD3, NOL4, TRPC3, NCAM2, ELMOD1, CDH18, GALNTL6, ANO3, SGCZ, GRID2, TENM2, DCC, PDE4D, PTPRK, KCNIP2, HGF, GPC5, LDB2, SYNDIG1, LYPD1, PCP4, NFIB, ARHGAP26, SIDT1, SDK1, ARHGAP15, HS6ST3, ADCY1, XIRP2, CDH13, CCDC85A, HTR2A, GFRA2, SNTG1, NRGN, SYT4, RYR2, MPPED2, MSRA

Column: 12993_2024_240_MOESM2_ESM.xlsx-Supp_Figure_7A-Unnamed_202
Genes (65): GRM8, LINGO2, SEMA6D, DPYD, BCL11A, ARHGAP6, RELN, HS3ST4, LMO3, COL25A1, TANC1, IGFN1, DNER, TRPM3, INPP4B, LMO7, SORCS2, TMTC2, NRP2, TIAM1, UNC13C, PCDH11X, UBASH3B, KCNC2, GRIK1, HIP1, TOX3, CNTN4, NKAIN3, CNTN6, CAPS, SEMA6A, SLC24A2, KCND3, SULF1, DGKG, NTNG1, ANO4, PTPRT, GTF2IRD1, PID1, LHFPL3, IGF1, BCL11B, FMN1, NWD2, TSHZ2, SLC4A4, PPFIBP1, MYO5B, PLCXD3, PTPRO, ADAMTS6, CRTAC1, NPAS3, EPHA10, ERBB4, TENM3, SCUBE1, ARHGAP18, EFR3A, DSCAML1, CHRM3, DACH1, CHST8

Column: 12993_2024_240_MOESM2_ESM.xlsx-Supp_Figure_7A-Unnamed_210
Genes (90): PLCXD3, OSBPL8, GPRIN3, GRIK3, ALDOA, CAPS, SPHKAP, ROBO2, SIX3, CYP26B1, CPNE7, NETO1, NECAB1, PCDH10, WASF1, POU6F2, GNG7, CSGALNACT1, PDE1A, MEIS2, KLHL1, GNAL, RUNX1T1, PENK, FOXP1, TMTC1, CDH6, PRKD1, NOS1AP, HTR4, RARB, ARPP19, ARHGAP10, KIRREL3, HTR1F, RYR3, MSRA, SLC32A1, KCNC2, EPHB1, SEZ6, FRAS1, MEI4, SEMA3E, SYNPR, SLC2A13, KCNAB1, PRKCB, ADCY5, WFS1, CPNE4, DSCAML1, ADK, SNCA, GAD2, CNKSR2, FRMPD4, ADORA2A, PDE11A, PCDH11X, GPR88, BCL11B, MEIS1, BCL11A, PDE7B, TENM1, NDRG4, MPPED2, PDE1C, PREX2, CALCRL, EPHA6, HPCA, PCP4, TMSB4X, CACNG3, ID4, LRRK2, R3HDM4, ARHGAP6, CACNA2D2, COL6A1, SLC35F3, KCNQ5, USP25, PPP1R2, GUCY1A1, ATP2B1, MCTP1, STOX2

Column: 12993_2024_240_MOESM2_ESM.xlsx-Supp_Figure_7A-Unnamed_218
Genes (73): NTNG1, DNER, ADCY8, IQGAP2, PLCB4, PLD5, NPSR1, SLC35F4, NRG3, TMEM108, CAPS, NR2F2, CHRM3, CEP112, BAIAP3, ZMAT4, CDH4, CLSTN2, KCNJ6, PPM1E, THSD7B, TSHZ2, PCDH15, KCNH1, COL18A1, NXPH1, GRIK1, OXR1, TAFA2, KCNH7, HDAC7, TAFA1, ARHGAP24, TOX3, GRM1, VWA5B1, LINGO2, NOS1, SERPINE2, FARP1, CDH13, AFF2, DSCAM, SLC17A6, SEMA5A, ZFPM2, DOCK10, TOX, CCDC85A, PIP5K1B, COL25A1, PHACTR2, RREB1, NWD2, KHDRBS2, NRP2, CDH8, DPYD, SOX5, NPAS3, LUZP2, ZBTB7C, GALNTL6, ADARB2, ZNF423, DAB1, GABBR2, PAM, ADAM12, CADPS2, NELL1, ASTN2, NAV2

Column: 12993_2024_240_MOESM2_ESM.xlsx-Supp_Figure_7A-Unnamed_226
Genes (30): GRIK4, RORB, CAPS, FHOD3, PDE4D, IL1RAPL2, BCL11A, CD47, CDH12, GFRA2, ITPR1, TUBB2A, COBL, KCNC2, SATB2, ATP1A1, HSP90AA1, FAIM2, CAMK2N1, CCK, EFNA5, BMPR1B, MPPED1, SERINC1, PTPRT, CNTNAP4, HSP90B1, HSPA5, TMEM132A, HS3ST2

Column: 12993_2024_240_MOESM2_ESM.xlsx-Supp_Figure_7A-Unnamed_234
Genes (8): CDH9, CAPS, GALNTL6, DCC, ZFPM2, LUZP2, NKAIN3, DACH1

Column: 12993_2024_240_MOESM2_ESM.xlsx-Supp_Figure_7A-Unnamed_242
Genes (34): PRKCB, FOXP2, CAPS, FRMPD4, HPCA, SLC35F3, BCL11B, SPOCK3, DIAPH2, NECAB1, EPHB1, PCDH10, TENM1, GNAL, GAD2, SGK3, LYPD1, GPR88, FOXP1, EBF1, HTR4, PCP4, CACNA2D3, SOX5, PDE1C, GRIK3, SLC17A7, NETO2, ATP6V1E1, COX6C, SLC32A1, SLC24A2, TOX, RARB

Column: 12993_2024_240_MOESM2_ESM.xlsx-Supp_Figure_7A-Unnamed_250
Genes (38): SCG2, PIP5K1B, ASTN2, TMEM163, TAFA2, CDH4, GLRA3, PCDH15, LCORL, BRINP3, SLC17A6, CDH8, CCDC85A, ELAVL2, TACR1, CDH10, MEIS1, SCN5A, NTNG1, NRP2, PBX3, CHRM3, ADAM12, PCDH11X, HS3ST4, CAPS, UNC5D, CLMP, GRIN3A, GRAMD1B, GRIK1, FSTL5, KHDRBS2, FBXL7, CNTN5, LRRTM4, NWD2, UNC5C

Column: 12993_2024_240_MOESM2_ESM.xlsx-Supp_Figure_7A-Unnamed_258
Genes (54): RNF187, OPRK1, GNB4, TMSB4X, SATB2, EID1, ATP6AP2, FRAS1, EIF1, STMN1, NTNG2, TMSB10, SLC39A10, SLC17A7, ALDOA, ATP2B1, CAPS, ITM2C, LINGO1, MACROD1, CALM1, STK32C, CNTNAP3, RTN4R, CPNE4, LMO4, ANKRD33B, ARL6IP1, SNCA, IGSF21, KCNV1, CSGALNACT1, RGS12, NPTXR, NR4A2, HPCA, COL11A1, SCN1B, TMTC1, TRHDE, UBL5, SASH1, SMOC2, TUBB2A, NEDD8, ARPP19, MPPED2, ARPC5, MT3, MEF2C, TUBA4A, MEIS2, FTH1, BTF3
